Paper: PMC3356309
Gene lists read by software from the paper's tables and supplementary files (Rummagene). Names were converted to human gene symbols, whatever the organism studied; row order is not kept.

Column: pone.0037498.s004.doc-0-Table_S4_List_of_genes_upregulated_20_fold_in_HUVECs_dataset_2
Caption: Thus, 4OHT treatment resulted in >20 fold induction of 14 genes in HUVEC-K13-ERTAM cells (**Table S4**)  List of genes upregulated >20 fold in HUVECs dataset. (DOC)  Click here for additional data file
Genes (14): CCL2, CCL20, CCL5, COXFA4L3, CX3CL1, CXCL1, CXCL10, CXCL3, CXCL6, SELE, TNFAIP3, TNFAIP6, UBD, VCAM1

Column: pone.0037498.s003.doc-0-Table_S3_List_of_common_differentially_regulated_genes_in_HUVECs_and_BCBL1_cells_2
Caption: there were 42 genes that were shared between the BCBL1 and HUVEC data sets (**Table S3**)  List of common differentially regulated genes in HUVECs and BCBL1 cells. (DOC)  Click here for additional data file
Genes (41): ACKR3, BIRC3, CCL5, CD74, CSRP2, CTSS, CX3CL1, CXCL10, CXCR4, CYP1A1, DENND3, EBI3, HLA-F, ICAM1, IER3, IFIH1, IFIT3, IGFBP4, IKBKE, IL32, IL4I1, IL4R, JUNB, KRT7, LAMP3, LTB, NFKBIA, NFKBIE, NFKBIZ, NIBAN1, NINJ1, PMAIP1, PRKACB, QPCT, RELB, TAPBP, TNFAIP3, TNFRSF9, TNIP1, UBD, VCAM1

Column: pone.0037498.s002.doc-0-Table_S2_Summary_of_differentially_regulated_gene_clusters_in_4OHT-treated_K13-ERTAM-transduced_BCBL1_cells_2
Caption: A complete list of genes differentially expressed in 4OHT-treated BCBL1-K13-ERTAM cells is provided as **Table S2**  Summary of differentially regulated gene clusters in 4OHT-treated K13-ERTAM-transduced BCBL1 cells. (DOC)  Click here for additional data file
Genes (265): ABCG2, ACKR3, ACTA2, ADGRE1, AHDC1, AIDA, AKT1S1, AMMECR1, ANKRD37, AP1S3, APBA3, APOBEC3B, ARID5A, ATP2C2, B3GALNT2, BACC1, BCL3, BHLHE22, BHLHE41, BIRC3, BLTP1, BMAL2, BPI, C16orf46, C1orf105, C3, CAMK4, CBLN3, CCDC141, CCDC24, CCDC7, CCDC80, CCL5, CCNG2, CCR7, CD19, CD70, CD74, CD83, CDH1, CEACAM1, CEP19, CFAP58, CHRM3, CIITA, CLIC2, CMTM3, CNGB3, COL1A1, COL3A1, CSRP2, CTSS, CX3CL1, CXCL10, CXXC4, CXXC5, CYB5R2, CYP1A1, CYP26A1, CYP4X1, DAB2, DAW1, DCAF12L1, DCAF8, DDR1, DENND3, DGAT2, DNAH2, DNAJC5B, EBI3, EGFR, ELF3, ENTPD1, F13A1, FAF1, FAM110A, FAS, FBRS, FBXO17, FDXR, FGF11, FOXO6, FRRS1L, FSTL3, GALNT14, GALNT6, GANAB, GAPDHS, GATM, GCA, GDF11, GEM, GLS, GPR21, GRINA, GRM5, HAVCR2, HILPDA, HINT3, HIVEP1, HLA-DMA, HLA-DMB, HLA-DOA, HLA-DPA1, HLA-DPB1, HLA-DQA1, HLA-DQB1, HLA-DRA, HLA-F, HOXB9, HS3ST5, HSPA4, HTR5A, HTRA2, ICAM1, IER3, IER5, IFIH1, IFIT3, IFNW1, IGFBP4, IGL, IKBKE, IKZF4, IL23R, IL27RA, IL2RG, IL32, IL4I1, IL4R, IRAG2, IRF5, JUNB, KCNE1, KCNK9, KRT7, KRT84, LACTB, LAMP3, LCAT, LIMA1, LIMD1, LIPH, LSP1, LTB, LYZL6, MAP3K8, MAPK11, MAT2A, MATR3, MGST2, MIDEAS, MME, MS4A6A, MSC, MSX1, MTNR1B, MUC12, MUC2, MYRFL, NEB, NELL1, NEU4, NFKB2, NFKBIA, NFKBIE, NFKBIZ, NIBAN1, NINJ1, NRTN, NTRK1, NUP153, NXT2, OBSCN, OR8B8, PARP8, PATL2, PBX2, PDP1, PHLDA1, PHLDA2, PIK3IP1, PLA2G2E, PLAAT5, PLAU, PLEKHF1, PMAIP1, PRKACB, PRKCB, PRR5, PRSS1, PRSS12, PRSS2, PRSS3, PSMG4, PTGER4, PTGES, PTP4A3, QPCT, RALGDS, RASA4, RBBP9, RELB, RFFL, RGS1, RGS22, RHEBL1, RLN3, RRAD, S100A14, S1PR2, SAMD10, SAMD14, SCAF1, SDR9C7, SEC61A2, SERF1A, SERPINA1, SH2D2A, SLC15A4, SLC16A6, SLC26A9, SLC41A2, SNAI1, SNRPN, SOCS1, SPTBN1, STARD10, SYDE1, SYMPK, SYNGR2, SYNGR3, SYS1, TAF9B, TAPBP, TCAF2, TGFBR1, TIPE1, TMEM139, TMEM158, TNFAIP3, TNFRSF9, TNIP1, TRIM16, TRIM31, TTC7A, TTN, UBD, UBE2Z, UNC13C, VCAM1, VIPR2, VNN1, VNN2, VPS35, WFDC5, WNT10A, WNT10B, WNT6, ZBTB40, ZFP41, ZMIZ2, ZNF354B, ZNF92, ZP4

Column: pone.0037498.pdf-3-Gene_Symbol
Genes (26): C3, CCDC141, CD19, CHRM3, DDR1, F13A1, FAF1, FBRS, FDXR, GLS, GPR21, HLA-DQB1, KCNE1, KRT84, LACTB, LAMP3, LIMA1, NFKB2, NXT2, PDP1, RRAD, SPTBN1, TAF9B, TAPBP, TMEM139, VPS35
